Paper: PMC9246391
Source: Rummagene, which extracts columns of genes from supplementary tables. Genes are given as human symbols even where the study used another organism, and not in the table's order.

Column: jci-132-145099-s144.xls-PC9_RBM10KD_RNAseq_differential-Unnamed_1
Caption: Supplemental table 4
Genes (161): ID1 IER2 RPS27A ARPC4 XRCC6 PABPC4 HNRNPM CNIH1 CD82 ODC1 CD63 RBM10 DDR1 TINAGL1 LMNA RPL36 SACK1A DEFB1 DNAJC7 SELENOW PSMA4 COX6C ALDH1A1 CYBRD1 SMAD1 MSN TMEM106C ADIRF RPL8 MYADM RPL21 TXNRD1 PIEZO1 STC2 PI3 ATP6V0C HNRNPD NOXO1 RPL28 MGAT1 CRIP1 CNOT12 RHOC HSPBP1 SUSD2 ISYNA1 KRT15 KRT8 CFD GTF2A1 RPL15 TRIB3 PAFAH1B2 PRKACA CARD11 MTHFD2 CTTN SFN SLC7A5 CCNC PSMD2 MT1F SPDEF ALPP ATP5F1E NDUFS2 PLAAT3 EIF4H UBALD2 CDK2AP1 TKT H2AC25 PAK4 MYL12A COX11 S100A9 GRK6 TMEM59 FLNB AARS1 TARS1 RBM14-RBM4 MAZ MRPL33 MLEC IGFBP6 PSAT1 ATP5PF GAPDH PCGF5 ANXA3 CHCHD10 ZFAND1 LAMB3 NR1H2 CHAC1 VRK2 BCAP31 MDH1 RDX USP1 ELOB RPS24 AKR1C2 CAPNS1 ATP5F1D EZR EMP1 RBM34 CCT7 RPS10 F3 LGALS1 IGFBP5 MRFAP1 CD46 AGR2 UBE2L6 HNRNPK ATRAID TFG KRT13 LCP1 ACTN4 NUDT22 SH3KBP1 ANKZF1 EMC9 TGM2 MYH9 OLFML3 KLF5 ATP5F1C HPCAL1 CSDE1 LONP1 PTGR1 TUBB3 LMNB1 PTPA UBB PAFAH1B3 AGRN ASNS IRAK1 KRT6A RPS3 RPL7L1 ATP5MJ PDXDC1 DDIT4 CNIH4 RHBDD2 GANAB SET FLNA CLIC1 NQO1 FURIN FXYD3 SLC3A2

Column: jci-132-145099-s143.xlsx-Sheet1-Unnamed_3
Caption: Supplemental table 3
Genes (340): ZFYVE21 CEP63 LENG8 LETMD1 AHI1 KCTD17 TRIQK TMEM63B AFF3 ATP7B EIF4G1 BPTF TMEM106C RALY SYNGR2 MPHOSPH9 CENPN NSL1 PNPLA8 WDR33 GUK1 ZSWIM8 CCP110 ZNF268 ACADVL RSAD1 GTSE1 IMPA1 DSC2 GOLGA4 MORF4L2 ZNF641 TBX3 OCRL ZNF207 TJP1 TRIM16 MRPL33 MFF TIMM17B NOL8 TOR2A SLC43A1 OSBPL6 CRAMP1 AXIN1 MON2 ENOSF1 INPP1 AFMID CRTC1 ZNF655 FAM131A LTBP4 PTPRS ASNS KLHL13 SCRIB ZRANB2 SLIT2 EYA4 ACOT9 SRSF10 ACACA HIPK3 TOMM40L ZNF273 BTBD9 CFAP68 FHOD3 PLEKHA1 SPIDR SLC9A5 ATP6V1C2 MADD MARK2 NR2C2 INSIG1 CUTC KIF1B TLCD3A TRAIP IGSF3 THOC5 MYBL1 PIGN CCDC92 ZNF749 TIMELESS USF2 PPIP5K1 IFT27 ACLY SDR39U1 PHYKPL AZIN1 MAP4K4 ASAP2 LRRC45 ELMOD3 BCOR CFAP119 NUMB ARFGAP2 ST7 PLD1 MEGF8 APLP2 CLK2 VPS26C CUX1 WNK1 CREBBP TMEM126B NQO2 SVIL HNRNPM SBF1 SLC30A6 DTNB CREB3L4 ELK1 IFI27L1 GALE DONSON SMTN IRAK4 ISOC2 EXO1 SENP3 DBF4B POLDIP3 SYNE2 SYNRG SEC24B DLST MYCBP2 BRD8 PABPC4 EPC1 DMPK PRRC2B EPB41L2 SIRT7 IFT122 SMARCD1 VCL CADPS2 COPS6 SMC5 WNK2 PCBP2 VCF1 CELF1 ZNF221 ZKSCAN5 GCDH CARS1 SAMD4B RNF41 KDM6A CALD1 PHF14 CEP290 FECH AKAP13 ITGA6 TBC1D7 PPDPF MPP1 CTSC CEP78 GAB1 SFXN2 ACP1 PDHA1 PFKP CASK ZNF213 CD46 MYO1B FASTK TNIK YIPF1 PPFIBP1 PTPMT1 BRCC3 ENTREP3 CZIB SHMT1 DNM1L TRIM65 TERF1 FOXM1 DNMT3B NPNT UBN1 SCML1 PLEKHM2 PIMREG TLK2 ZNF227 STRADA DHX30 COQ7 TSC2 MPRIP PSMG1 ATP11A GOLGB1 PLOD2 PHKA2 FGFR3 ANKRD6 RTN4 OGDH STRN3 SLC25A19 SPTAN1 PITPNB HCFC1R1 FOXN3 TTLL3 SAT2 DDHD1 PUSL1 SLC38A10 STAU2 SMARCA1 CTC1 ZDHHC16 ALAS1 HTRA2 CHTOP PTBP2 PHACTR2 MTRES1 PPP3CC TMEM98 KTN1 KNSTRN PTPN18 SLC8B1 BECN1 UBXN11 DGKH MTX3 ZFAND6 TRIM41 HDHD5 PACSIN2 SUPT20H SEMA4F RIMKLB CSAD COMTD1 PCK2 MICAL3 RNF34 CERT1 ZNF263 EXOC7 CDC16 NCOR2 MKS1 PAF1 PCNT TNRC6A C1orf52 NRCAM APP TCEAL9 LSM14B SFI1 HDAC1 NDUFAF5 TRIM35 ATG16L1 EDRF1 SNX15 TRIM33 CUL1 PNISR ZSCAN18 FANCA RAD51AP1 FLOT1 EIF4H UFD1 MED31 MTA1 ORMDL1 MPV17 PPP1R35 RWDD1 CASP9 LTAP1 ZNF182 RHBDD2 ACSS1 MTMR14 CD47 PARP11 SMPD4 TPD52L2 CASP8 DALRD3 UPP1 CARD19 CLCN6 CSNK2A1 FBXW11 POMT1 USP54 SUN2 KSR1 ARHGEF1 CAPRIN2 MTG1 PPP2R5D TM2D3 CLSTN1 SNAPC4 PARD3 UBE2G2 HSF2 RFESD ADCY6 VARS2 TRIM28 RBM5 SAT1 R3HDM1 INPPL1 DGKZ PUF60 GRIPAP1 DIP2A PLD3 KIAA0586
